Gene lists read by software from the paper's tables and supplementary files (Rummagene). Names were converted to human gene symbols, whatever the organism studied; row order is not kept.

Genes (37): APC ATM BCL2 BRCA1 BRCA2 CADM1 CASP8 CASR CD27 CD44 CDH1 CDH13 CDK6 CDKN1B CDKN2A CDKN2B CHFR CREM CTNNB1 DAPK1 ESR1 FHIT GSTP1 HIC1 KLK3 MLH1 MLH3 PAH PRKN PTEN RARB RASSF1 TIMP3 TNFRSF1A TP73 TSC2 VHL
Column: v1.xml-Table_1-Gene_probe

Paper: PMC3718469
